Source: Rummagene, which extracts columns of genes from supplementary tables. Genes are given as human symbols even where the study used another organism, and not in the table's order.

Genes (13): MT-ND2 MT-ATP8 MT-ND3 MT-CYB MT-ND6 MT-ND1 MT-CO3 MT-CO1 MT-CO2 MT-ND4L MT-ND5 MT-ATP6 MT-ND4
Column: ECE3-14-e70127.nxml-TABLE_2-PCGs

Paper: PMC11307104
